Paper: PMC13613065
Source: Rummagene, which extracts columns of genes from supplementary tables. Genes are given as human symbols even where the study used another organism, and not in the table's order.

Column: v1.xml-Table_4-Proxy_gene
Genes (6): CALML5 EMP1 MRAS MUC1 PEBP4 PIP5K1B
